Source: Rummagene, which extracts columns of genes from supplementary tables. Genes are given as human symbols even where the study used another organism, and not in the table's order.

Genes (38): ARHGAP4, ARHGAP45, ARHGAP9, ARHGEF1, ATP2A3, BLK, CCL19, CCL21, CD19, CD22, CD37, CD52, CD53, CD79A, CD79B, CORO1A, CR2, CXCL13, CXCR4, DEF6, EVL, FCRL3, HLA-DQA1, HLA-DQB1, INPP5D, LIMD2, LTB, LTF, NCF1, OGA, POU2AF1, PTPN6, RAC2, TBC1D10C, TMC8, TRAF3IP3, TRAF5, TXNIP
Column: wjon-16-06-587-s001.txt--FDC

Genes (7): CR1, CR2, CXCL13, FCER2, FDCSP, MKI67, RGS13
Column: wjon-16-06-587-s002.txt--Unnamed_0

Paper: PMC12591242
